Source: Rummagene, which extracts columns of genes from supplementary tables. Genes are given as human symbols even where the study used another organism, and not in the table's order.

Genes (7): GAPDH IL10 IL4 IL6 NLRP3 TICAM1 TLR4
Column: srep35813.nxml--Gene
Caption: end of amplification. The primer sequences for the targeted mouse genes are presented in **Table 1**  Sequences of primers used for PCRTLR4TNF-αIL-1βIL-6IL-4IL-10NLRP3TRIFTRAMGAPDH

Paper: PMC5078809
